Source: Rummagene, which extracts columns of genes from supplementary tables. Genes are given as human symbols even where the study used another organism, and not in the table's order.

Genes (63): ABCA1, ABCG1, ABL1, ACSL1, ADCY1, ADORA3, AFP, AK8, AKT1, APAF1, APOB, AXIN1, BAX, BCL2, CASP3, CASP8, CREB1, CRP, CTCF, CTNNB1, CXCR4, DNMT1, EGFR, ELAVL1, ENPP1, FASN, FBP1, FFAR1, FOXM1, GRK2, HK2, HMOX1, HSPA8, IRS1, KDR, KIF2C, MAPK14, MDM2, PARP1, PCSK9, PDE4D, PIK3CA, PKM, POLA1, POLE, PPARG, PRKAA1, PRKAB1, PRKAB2, PRKAR2B, PRMT1, PTGS2, RB1, RPS6KB1, RRM2, RRM2B, SAA1, TGFB1, TP53, UBE2D1, YWHAE, YWHAZ, YY1
Column: Table_4.xlsx-Sheet1-name
Caption: screening with the above criteria, 66 candidates were identified as key targets, provided in **Supplementary Table S4**  Click here for additional data file

Genes (118): ABCA1, ABCB1, ABCB11, ABCC2, ABCC8, ABCC9, ABCG1, ABL1, ABL2, ACSL1, ACSL3, ACSL4, ACSS1, ACSS2, ACVR1, ACVR1B, ACVRL1, ADCY1, ADORA3, AFG3L2, AHCY, AK8, AKT1, AMHR2, AMY1A, APAF1, BAG1, BAX, BCL2, CASP3, CDK15, CLPB, CREB1, CRP, CXCR4, DDIT3, DNMT1, ECI2, ELOVL4, ENPP1, EPHB2, FADS1, FADS2, FBP1, FFAR1, FHIT, FURIN, GET3, GLTP, GRK2, GRK3, GUCA1A, HDAC9, HINT1, HNF4G, HSPA8, IFNB1, KDR, KIF2C, KRTAP5-2, KRTAP5-3, LALBA, LY96, MDM2, NAE1, NCAN, NDE1, NR1I3, NT5C2, NUDT9, PBRM1, PDE4B, PDE4D, PIM1, PLA2G2D, PNP, POLA1, POLB, POLE, PPARD, PPARG, PPP3CA, PRKAA1, PRKAB1, PRKAB2, PRKAR2B, PRMT1, PTGS1, PTGS2, RCVRN, RRM2, RRM2B, SCN10A, SCN11A, SCN1A, SCN1B, SCN2A, SCN2B, SCN3A, SCN3B, SCN4A, SCN4B, SCN5A, SCN8A, SCN9A, SERPINA1, SLC25A4, SLC8A1, SULT2A1, SULT2B1, TCEAL1, TKT, TNK2, TP53, TRAPPC3, TRPM7, TRPV1, YWHAE
Column: Table_1.xlsx-Sheet1-Gene_symbol
Caption: from TBM. Detailed information of the chemical compounds contained in TBM is provided in **Supplementary Table S1**  Click here for additional data file

Genes (305): A1CF, ABCA1, ABCA5, ABCB1, ABCB11, ABCC2, ABCC8, ABCD4, ABCG1, ABCG5, ABCG8, ABL1, ABL2, ACSL1, ACSL3, ACSL4, ACSS1, ACSS2, ACTG1, ACVR1, ACVR1B, ACVRL1, ADCY1, ADORA3, AFP, AHSG, AK8, AKT1, AKT1S1, ALDH2, ALDH3A1, ALDH7A1, ALDOA, ANGPT2, ANKRD45, ANXA9, APAF1, APC, APOA1, APOB, APOC3, APOF, ARFGEF1, ARNT, AS3MT, ASAP3, ASGR1, ASGR2, ATF4, ATIC, ATP7B, AXIN1, BAG1, BAK1, BAX, BCL2, BNC2, CARD8, CASP3, CASP8, CCPG1, CHD8, CLDN1, CLPB, COASY, COLGALT1, COPA, COPG2, COPZ2, CREB1, CREB3L1, CRP, CTCF, CTNNB1, CTSB, CTSL, CXCR4, CYB5R2, CYP17A1, CYP4A11, CYP7A1, DDC, DDIT3, DGKG, DLC1, DNAJA2, DNM1L, DNMT1, ECI2, EGFR, EGLN1, ELAVL1, ELOVL4, ENPP1, EPHA1, EPHB2, EPHB4, EPHX1, ERRFI1, ETHE1, FADS1, FADS2, FASN, FBL, FBP1, FBXL2, FFAR1, FHIT, FOXM1, FRK, FURIN, G6PD, GBA1, GCK, GET3, GHR, GK, GORAB, GPD2, GPT, GRK2, GRK3, GTPBP3, GUCA1A, HAAO, HAMP, HDAC9, HDGF, HDGFL2, HFE, HINT1, HK2, HMGA2, HMGCR, HMGN3, HMOX1, HNF1B, HNF4G, HNRNPA1, HSPA8, IDH1, IFI44, IFNB1, IGF2R, IGFBP1, IL22, IL6ST, IQSEC1, IRF3, IRS1, ISYNA1, KDR, KIF2C, LAMTOR5, LAPTM4B, LGALS1, LGALS7, LMBRD1, LMNA, LPAR4, MACF1, MADD, MAL2, MAPK14, MARK4, MCRS1, MDM2, MET, METAP2, MRPL3, MT1B, MT1G, MTO1, MTR, NAE1, NAXE, NCOA6, NDE1, NDUFS1, NMNAT1, NPM1, NR1H2, NR1H3, NR1H4, NR1I3, NR5A2, NT5C2, NTS, NUCLEOLIN, NUDT9, NUPR1, ORM1, PAH, PARP1, PBRM1, PCSK2, PCSK9, PDE4B, PDE4D, PEMT, PHKA2, PIK3CA, PIM1, PIM3, PKM, PLA2G2D, PLCB1, PNP, POLA1, POLB, POLE, PPARD, PPARG, PPP3CA, PRKAA1, PRKAB1, PRKAB2, PRKAR1A, PRKAR2B, PRKG2, PRLR, PRMT1, PROC, PSAP, PSAT1, PTGS1, PTGS2, PTPRO, PYROXD2, RBKS, RIGI, RPS6KB1, RRM2, RSF1, SAA1, SCN10A, SCN11A, SCN1A, SCN1B, SCN2A, SCN2B, SCN3A, SCN3B, SCN4A, SCN4B, SCN5A, SCN8A, SCN9A, SEC62, SEC63, SELENOS, SERBP1, SERPINA1, SERPINA12, SERPINB9, SERPING1, SGK1, SHC2, SLC13A5, SLC25A17, SLC25A4, SLC27A5, SLC2A1, SLC30A9, SLC38A4, SLC39A14, SLC7A1, SLC8A1, SLC9A6, SMPD1, SMYD3, SOD1, SRP54, SRSF11, STARD10, STARD13, SYNCRIP, TALDO1, TAT, TCEAL1, TFDP3, TGFB1, TGFBR2, TJP1, TKT, TLR3, TMT1A, TNK2, TP53, TRAPPC3, TRPM7, TRPV1, TXNDC5, UBE2D1, USF1, USF2, VANGL1, VPS45, YWHAE, YWHAZ, YY1, ZC3H7B, ZFHX3, ZNF397, ZNF692
Column: Table_3.xlsx-string_interactions-node1
Caption: score lower than the medium value were discarded. Detailed information obtained is provided in **Supplementary Table S3**  Click here for additional data file

Genes (304): A1CF, ABCA1, ABCB11, ABCC2, ABCC6, ABCC8, ABCC9, ABCD4, ABCG1, ABCG5, ABCG8, ABL1, ACSL1, ACSL3, ACSL4, ACSS1, ACSS2, ACVR1, ADCY1, ADORA3, AFG3L2, AFP, AHCY, AHSG, AK8, AKT1, AKT1S1, ALDH1L1, ALDH2, ALDH3A1, ALDH7A1, ALDOA, AMHR2, AMY1A, ANGPT2, ANKRD45, APAF1, APC, APOA1, APOB, APOC3, APOF, APOH, ARFGEF1, ARNT, AS3MT, ASGR1, ASGR2, ATF4, ATIC, ATP7B, AXIN1, BAG1, BAK1, BAX, BCL2, BPIFB2, CARD6, CARD8, CASP3, CASP8, CCNL2, CD81, CHD8, CLDN1, CLPB, COPA, COPG2, CREB1, CREB3L3, CRP, CTCF, CTNNB1, CTSB, CTSL, CXCR4, CYP17A1, CYP4A11, CYP4F2, CYP7A1, DDC, DDIT3, DGKD, DGKG, DLC1, DLGAP5, DNAJA2, DNM1L, DNMT1, ECI2, EFNB2, EGFR, EGLN1, ELAVL1, ELOVL4, ENPP1, EPHA1, EPHB2, EPHB4, ERGIC3, ERP29, ETHE1, FADS1, FADS2, FASN, FASTKD4, FBL, FFAR1, FHIT, FOXM1, G6PD, GBA1, GCK, GK, GLTP, GPD2, GPR26, GPT, GRK2, GRK3, GTPBP3, GUCA1A, HAAO, HAMP, HDGF, HEBP1, HES1, HFE, HINT1, HK2, HLF, HMGA2, HMGCR, HMOX1, HNF4G, HNRNPA1, HPN, HSD17B7, HSPA8, IDH1, IFI44, IFIH1, IFNB1, IGF2R, IGFBP1, IL22, IL6ST, IRS1, ISYNA1, KDR, KIF2C, KYNU, LALBA, LAMTOR5, LAPTM4B, LGALS1, LGALS2, LGALS7, LMNA, LY96, MACF1, MADD, MAPK14, MARK4, MCRS1, MDM2, MET, METAP2, MLH1, MRPL3, MT1B, MTR, NAE1, NAXE, NCAN, NCOA6, NMNAT1, NPM1, NR1H2, NR1H4, NR1I3, NR5A2, NT5C2, NTS, NUCLEOLIN, NUDT6, NUDT9, ORM1, PARP1, PBRM1, PCSK2, PCSK9, PDE4B, PDE4D, PEMT, PHKA2, PIK3CA, PIM1, PIM3, PKM, PLCB1, PNP, PNPO, POLA1, POLB, POLE, PPARD, PPARG, PPP3CA, PRKAA1, PRKAB1, PRKAB2, PRKAR1A, PRKAR2B, PRKG2, PRLR, PRMT1, PROC, PSAP, PSAT1, PTGS1, PTGS2, PTPRO, PURA, RBKS, RCVRN, RIGI, RPS6KB1, RRM2, RRM2B, RSF1, SAA1, SCAP, SCN10A, SCN11A, SCN1A, SCN1B, SCN2A, SCN2B, SCN3A, SCN3B, SCN4A, SCN4B, SCN5A, SCN8A, SCN9A, SDHAF2, SEC62, SEC63, SELENOS, SERBP1, SERPINA1, SERPINA12, SERPINB9, SERPING1, SGK1, SHC2, SLC25A17, SLC25A4, SLC27A5, SLC2A1, SLC2A3, SLC30A9, SLC38A4, SLC39A14, SLC6A9, SLC7A1, SLC7A2, SLC8A1, SMPD1, SMYD3, SOD1, SRP54, SRP68, SRSF11, ST7, STARD10, STARD13, SULT2A1, SULT2B1, SYNCRIP, TALDO1, TAT, TECR, TGFB1, TGFBR2, TJP1, TKT, TLR3, TNK2, TP53, TRPM7, TXNDC5, UBE2D1, USF1, USF2, VPS39, VPS45, YWHAE, YWHAZ, YY1, ZC3H12A, ZFHX3, ZNF396
Column: Table_3.xlsx-string_interactions-node2
Caption: score lower than the medium value were discarded. Detailed information obtained is provided in **Supplementary Table S3**  Click here for additional data file

Paper: PMC7569155
